Paper: PMC11859116
Source: Rummagene, which extracts columns of genes from supplementary tables. Genes are given as human symbols even where the study used another organism, and not in the table's order.

Column: CTM2-15-e70255-s001.xlsx-Table_S5-Table_S5_Paired_analysis_in_the_expression_of_markers_on_T_cells_before_and_after_treatment_related_to_Figure_3
Genes (21): CXCR3, CCR6, ICOS, CD274, ENTPD1, CD86, CD28, CTLA4, CXCR5, CCR2, CD4, IL7R, CX3CR1, PTPRC, CCR4, KLRD1, CCR7, CD38, NCAM1, KLRB1, CD27
